Source: Rummagene, which extracts columns of genes from supplementary tables. Genes are given as human symbols even where the study used another organism, and not in the table's order.

Genes (5): BAD, BAX, BCL2, GFAP, SIRT1
Column: ijms-19-02097.nxml--Marker
Caption: PCR Master Mix (Applied Biosystems, Warrington, UK) and 300 nM concentrations of specific primers (**Table 1**)  Primers used in RT-PCR experiments. 18S was used as a housekeeping gene to compare the samples18SReverseIL-1βTNF-αBADBAXGFAPBcl-2SIRT1

Paper: PMC6073988
